Paper: PMC10826125
Source: Rummagene, which extracts columns of genes from supplementary tables. Genes are given as human symbols even where the study used another organism, and not in the table's order.

Column: mmc7.xlsx-olanzapine_or_Risperidone-Supplementary_file_7_Known_gene_targets_of_olanzapine_risperidone_from_the_Genecards_database
Genes (572): ABCA1, ABCB1, ABCC1, ABCC2, ABCC8, ABCF1, ABCG1, ABCG2, ACACA, ACACB, ACE, ACHE, ACLY, ADCY10, ADCY7, ADCYAP1, ADGRL1, ADGRL2, ADGRL3, ADGRV1, ADIPOQ, ADNP, ADORA2A, ADRA1A, ADRA1B, ADRA1D, ADRA2A, ADRA2B, ADRA2C, ADRB1, ADRB2, ADRB3, AGTR1, AHR, AJAP1, AKR1C1, AKR1C2, AKT1, ALB, ALDH5A1, ALOX12, ANKK1, ANKRD33, ANKS1B, AOX1, APOA1, APOA5, APOB, APOC3, APOD, APOE, APOH, APP, ARHGDIA, ARRB2, ASTN2, ATAD3B, ATF2, ATF7IP2, ATP1A2, ATP2B2, AVPR1B, B2M, BAG3, BDKRB2, BDNF, BRS3, C4orf54, C6orf136, CACNA1C, CADPS, CAMK2G, CAT, CAV1, CCHCR1, CCK, CCKAR, CCKBR, CCL2, CD160, CD48, CD68, CD83, CDC42, CDC42EP4, CDH13, CDIN1, CDK15, CDKN3, CFTR, CHAT, CHD2, CHGA, CHGB, CHRM1, CHRM2, CHRM3, CHRM4, CHRM5, CHRNA3, CHRNA7, CHST8, CIB4, CIMIP2C, CKAP2L, CLDN1, CLMN, CLOCK, CNP, CNR1, CNTNAP5, COMT, CPLX1, CPLX2, CRCT1, CREB1, CRH, CRP, CS, CSF3, CSN1S1, CSNK2B, CTH, CTNNB1, CXCL8, CYP1A1, CYP1A2, CYP1B1, CYP2A6, CYP2B6, CYP2C18, CYP2C19, CYP2C8, CYP2C9, CYP2D6, CYP2E1, CYP2W1, CYP3A4, CYP3A43, CYP3A5, CYP3A7, DBH, DBN1, DCP1B, DDC, DDR1, DDX39B, DHCR7, DHX16, DIO2, DNAH8, DNAJC14, DOCK5, DPH5, DRD1, DRD2, DRD3, DRD4, DRD5, DTNBP1, EDN1, EGF, EHF, EHMT2, EIF2AK4, EMCN, EML6, EPHA6, EPHX1, EPM2A, EPO, EPOR, ERBB4, ESR1, F2, F5, FAAH, FAS, FASN, FGF7, FGF9, FHOD3, FIGNL2, FKBP4, FLOT1, FMO1, FMO3, FOS, FTO, FXR1, GAA, GABRA1, GABRA2, GABRA3, GABRA4, GABRA5, GABRA6, GABRB2, GABRB3, GABRG1, GABRG2, GABRG3, GABRR2, GAD1, GALR1, GCG, GCH1, GCLC, GFER, GGT1, GH1, GHRL, GIPR, GLP1R, GLUD1, GLUD2, GLUL, GNB3, GPAM, GPANK1, GPR137B, GPRASP1, GPT, GRIA2, GRID2, GRIN2B, GRK6, GRM2, GRM3, GRM5, GRM7, GSK3B, GSTM1, GSTM3, GSTP1, GSTT1, GTF2H4, H1-4, H3C1, HCRTR1, HCRTR2, HEXA, HEXB, HFE, HIVEP1, HLA-A, HLA-C, HLA-E, HLA-G, HMGCR, HMGXB3, HP, HRH1, HRH2, HRH3, HRH4, HS3ST2, HSD17B10, HTR1A, HTR1B, HTR1D, HTR1E, HTR1F, HTR2A, HTR2B, HTR2C, HTR3A, HTR3B, HTR3C, HTR3D, HTR3E, HTR4, HTR5A, HTR6, HTR7, HTRA1, HTT, HUNK, IER3, IFITM1, IFNG, IGF1, IGFBP1, IGSF8, IL10, IL18, IL1A, IL1B, IL1RN, IL2, IL6, IMPACT, INS, INSIG1, INSIG2, INSR, ITSN2, JAK2, KCNC1, KCNC2, KCNH2, KCNH4, KCNH5, KHSRP, KIRREL3, KLF6, KRIT1, LCE3E, LDLR, LEP, LEPR, LIFR, LIMK1, LIMK2, LIN7C, LINGO2, LIPE, LIPF, LMOD1, LMOD2, LMOD3, LPL, LRP12, LRRC4C, LY6G5B, LYZL4, MAOA, MAOB, MAP3K9, MAPK1, MBP, MC3R, MC4R, MCHR1, MDC1, MECP2, MED1, MEIS2, MICA, MIF, MPHOSPH6, MPO, MSANTD1, MSBP1, MSH5, MTHFR, MTOR, MTTP, NAMPT, NAT10, NCDN, NDEL1, NEFL, NEFM, NEU1, NFIB, NFKB1, NFKBIL1, NGF, NGFR, NOS1, NPC1, NPC1L1, NPC2, NPPB, NPY, NPY5R, NR1I2, NR1I3, NR3C1, NR3C2, NRG1, NRM, NRXN3, NSD1, NTF3, NTRK2, NTRK3, NTS, NTSR1, NXPH2, OPRD1, OPRK1, OPRM1, ORM1, OXSR1, OXT, P3H2, PACC1, PAICS, PAK1, PAK3, PALM2AKAP2, PARK7, PBX3, PDE4D, PDE7B, PDE9A, PDLIM5, PENK, PER2, PGP, PI4KA, PID1, PIGN, PIK3CA, PIP4K2A, PIP5K1B, PLA2G2A, PLA2G4A, PLAT, PLPP6, PMCH, POLR1H, PPA2, PPARD, PPARG, PPIG, PPP1R10, PPP1R18, PPP2R5A, PPP3R2, PRKAA2, PRKAB2, PRKAR2B, PRKCZ, PRL, PRMT3, PRR3, PRRC2A, PSORS1C1, PTGFRN, PTGIS, PTGS2, PTPRD, PXDN, PYDC2, PYY, RABEP1, RABEP2, RAC1, RALBP1, RBFOX1, REG3A, RELN, RETN, RGS2, RGS4, RHOA, RNF144A, RNF213, RPL10A, RPL13, RPL17, RPL18A, RPL23A, RPL27A, RPP21, RPS6KA3, RPS7, SAPCD1, SCAP, SCD, SCG2, SCGB1A1, SCN5A, SCT, SDC3, SGCZ, SH2B1, SHANK3, SHBG, SHISA9, SKIL, SLC12A1, SLC12A2, SLC17A5, SLC17A6, SLC17A7, SLC1A1, SLC22A1, SLC22A2, SLC22A3, SLC26A9, SLC29A4, SLC2A1, SLC2A4, SLC2A5, SLC32A1, SLC39A12, SLC5A6, SLC6A2, SLC6A3, SLC6A4, SLC6A5, SLC6A9, SLCO1B1, SLCO1B3, SNAP25, SOAT1, SOAT2, SOD1, SOD2, SORL1, SOX5, SP4, SPOPL, SPTBN1, SREBF1, SREBF2, SST, SSTR2, ST6GAL2, STAT5A, SULT4A1, SV2C, SYT7, TAAR1, TAC1, TACR1, TACR3, TAMALIN, TBC1D1, TCF19, TCF3, TGFB3, TGFBR2, TJP1, TNF, TNFRSF11A, TNFRSF1A, TNFRSF1B, TNIK, TPMT, TRAF4, TRIM26, TRIM39, TRIM39-RPP21, TRPM1, TSPO, TSPYL5, TUBB, UCN2, UCP1, UGT1A1, UGT1A10, UGT1A3, UGT1A4, UGT1A5, UGT1A6, UGT1A7, UGT1A8, UGT1A9, UGT2B10, UGT2B7, UNC5C, USP48, USP7, VARS2, VIPR1, VKORC1, WNK3, WWOX, XK, ZBTB20, ZCCHC2, ZFP90, ZFPM2, ZNF438, ZNF706, ZNF93, ZNRF1

Column: mmc8.xlsx-Sheet1-Supplementary_file_8_Genes_with_statistical_differences_among_the_three_groups
Genes (832): ABCC10, ABCG1, ABHD15, ABHD17A, ACAA2, ACBD5, ACOT4, ACRBP, ACTG1, ACTR2, ACVR1, ADAMTS1, ADGRD1, ADIPOR1, AFP, AGAP2, AHRR, AJM1, AKAP17A, AKAP19, AKAP5, AKR1B10, AKR1C2, ALAS2, ALB, ALDH1A1, ALDH3A1, ALDH6A1, ALDH9A1, ALPK1, ANGPTL1, ANTXR1, ANXA1, AOC1, AP1S2, APH1A, APOB, APOBEC3C, APOBEC3G, APOBR, APP, ARFGAP1, ARHGAP18, ARHGAP33, ARHGEF1, ARHGEF10, ARHGEF5, ARHGEF6, ARL2BP, ARL6IP5, ARPC5, ARRDC3, ARVCF, ASB16, ASCL2, ASPSCR1, ATAD3B, ATG4D, ATP5F1A, ATP5F1B, ATP5PB, ATP6AP2, ATP6V1A, ATP6V1E1, ATP6V1F, ATRN, AXIN1, B2M, B3GALT4, B4GALNT4, B4GALT6, BCL2L13, BEND2, BLTP3A, BNIP3L, BPNT1, BRK1, BTF3, BTK, C1QBP, C21orf91, C4orf50, C6orf163, C6orf62, CA2, CABP5, CACNB1, CALM2, CALR, CANX, CAP1, CAPN15, CAPS, CARNS1, CASKIN2, CAT, CBARP, CCDC6, CCDC61, CCDC78, CCDC88B, CCDC88C, CCNI, CCT4, CCT6A, CCT7, CCT8, CD163, CD2BP2, CD302, CD320, CD44, CD53, CD86, CDC42, CDC50A, CDH5, CDK9, CEACAM6, CEND1, CEP78, CERS6, CFP, CHCHD2, CHMP3, CHMP4B, CHP1, CHST12, CHST7, CHTF18, CHTF8, CIDEB, CILP2, CLASRP, CLCN6, CLDN19, CLEC10A, CLEC4A, CLEC4E, CLIC3, CLIC4, CLSTN3, CLTC, CMKLR1, CMTM6, CNBP, CNTNAP3C, COL23A1, COPB2, COPG2, COPZ1, CORO1B, COX7A2, COX7C, CPD, CPNE3, CPNE5, CPSF2, CPT1A, CPVL, CREBL2, CREG1, CROCC, CSDE1, CSH1, CSH2, CTSB, CTSC, CTSH, CTSO, CTSS, CTU1, CXCL5, CYB5B, CYBB, CYBRD1, CYP19A1, CYP1B1, CYRIA, D2HGDH, DAD1, DAPP1, DCAF12, DCAF7, DCTN5, DDX3Y, DEDD2, DEGS2, DENND2C, DEPTOR, DGKZ, DIPK2B, DISP2, DLAT, DLL3, DMWD, DNASE2, DOCK1, DOT1L, DPY19L4, DPYSL2, DRAXIN, DUSP28, DUSP3, DYNLT2B, ECM1, EEF1A1, EEF1B2, EEF2, EFCAB14, EFNA2, EFNA5, EHD3, EHHADH, EIF2AK1, EIF2S3, EIF3D, EIF3E, EIF3H, EIF3K, EIF3L, EIF4A2, EIF4B, EIF4EBP2, EIF4H, ELOB, ELOVL1, EMC3, EME2, ENO1, ENPP4, EOMES, EPB41L3, EPHA2, EPHB2, EPRS1, ERAP1, ESD, ESYT2, ETF1, EVI2A, EXTL3, F13A1, F2RL1, FAAP100, FADS3, FAM193B, FAM20B, FAM246A, FASLG, FBL, FBRSL1, FBXL5, FBXL6, FBXW5, FCGR1A, FCRL6, FGL2, FH, FLOT2, FLT3, FLVCR2, FOXO4, FPR1, FRMD3, FSTL1, GAK, GAS1, GDE1, GDI2, GDPD5, GFI1, GFI1B, GFOD1, GHITM, GJA5, GK5, GKN1, GKN2, GLA, GLB1L2, GLCE, GLIPR2, GLO1, GLT8D1, GLUD1, GM2A, GMPPB, GMPR, GNA13, GNAI2, GNAI3, GNG11, GNLY, GNS, GOLM1, GPAA1, GPR15, GPR65, GPT, GPX1, GRAMD2A, GREB1, GRIFIN, GRIK4, GTF2H5, GTF3C4, H2AZ1, H3-3A, HACD2, HADHA, HAGHL, HBA1, HBA2, HBB, HES2, HEXD, HIVEP3, HLA-DMA, HLA-DRA, HMGN2, HOOK3, HOXB3, HOXC4, HSD17B10, HSD17B11, HSP90AB1, HSP90B1, HSPA8, IBTK, ICMT, IFFO2, IFI30, IFIT2, IGBP1, IGF2BP1, IGFBP7, IKZF2, IL13RA1, IL18R1, INTS1, IPO5, IPO7, IQGAP1, ISY1-RAB43, JADE2, JAGN1, JCHAIN, KCTD11, KDM5D, KIAA1958, KIFC2, KISS1, KLF2, KLHL12, KLHL30, KLHL8, KLRC2, KLRD1, KLRF1, KMT2B, KPNA3, KPNA4, LAMP2, LAPTM4A, LASP1, LCP1, LDHB, LIME1, LIPA, LIPF, LLGL2, LOC102723996, LOC112694756, LOC728392, LPCAT1, LPCAT2, LRATD1, LRG1, LRPPRC, LRRC8A, LRRC8D, LSM4, LSS, LTAP1, LTB4R2, LTBP4, LY86, LYZ, LZIC, M6PR, MAN1B1, MAP1LC3B, MAP2K6, MAPK1, MAPRE1, MAT2B, MATK, MBD6, MCFD2, MCRIP1, MDK, MED1, MED18, MEIS1, METRN, METTL9, MEX3C, MIB2, MICU1, MIMS2, MLLT6, MMADHC, MMD, MMGT1, MOSPD2, MPEG1, MPZL3, MRC1, MRPL50, MRPS16, MRPS35, MSN, MUS81, MXRA7, MYBL1, MYCN, MYL12A, MYL12B, MYO1C, MYOM2, NCOA4, NDUFA12, NDUFS4, NID1, NLGN4Y, NLRC3, NMT1, NMUR1, NOL3, NPC2, NPIPB11, NPM1, NPTXR, NRAS, NRG1, NRIP1, NTN3, NTN4, NUCKS1, NXF3, NXT2, OAT, ORMDL2, OSBPL5, OSBPL7, OST4, OTULINL, OXSR1, P3H4, PAIP2, PAK2, PALLD, PAPOLG, PATL2, PAXX, PCLO, PCYOX1, PCYT2, PDCD7, PDIA3, PDIA4, PDIA6, PDK4, PDLIM7, PECAM1, PF4, PF4V1, PGA3, PGA4, PGA5, PGAM1, PGC, PGK1, PHLDB1, PHOSPHO1, PID1, PIDD1, PIGK, PIGQ, PIN4, PITPNC1, PIWIL4, PJA2, PKD1, PKHD1L1, PLAAT4, PLBD1, PLCH1, PLCH2, PLEKHB2, PLEKHF1, PLEKHG3, PLIN2, PLXNA3, PNKP, PNRC2, POFUT3, POLE3, PPDPF, PPP1CC, PPP1R12C, PPP1R37, PPP2R3B, PPT1, PRCP, PRDX1, PRDX3, PRDX6, PRELID1, PRF1, PRG2, PRKAR1A, PRKD3, PRKRIP1, PRNP, PRR11, PRR12, PRR5, PRR5L, PSAP, PSG1, PSG3, PSG4, PSG5, PSG6, PSMA7, PSMB3, PSMB4, PSMG2, PTBP3, PTCRA, PTDSS1, PTEN, PTGDR, PTGFRN, PTOV1, PTP4A2, PUM2, PWWP2A, PYGL, RAB11FIP3, RAB22A, RAB31, RAB3D, RAB8B, RALBP1, RALGDS, RAMP3, RAP1A, RASAL3, RASSF1, RBX1, REC8, RECK, RGS10, RGS3, RHOA, RHOBTB1, RHOBTB3, RHOT2, RIMOC1, RINL, RNASE2, RPA1, RPL10, RPL13A, RPL15, RPL17, RPL18, RPL19, RPL21, RPL23, RPL23A, RPL24, RPL26, RPL3, RPL30, RPL32, RPL35A, RPL39, RPL4, RPL41, RPL5, RPL7, RPL8, RPL9, RPLP0, RPLP1, RPN1, RPN2, RPS10, RPS12, RPS13, RPS14, RPS17, RPS18, RPS2, RPS21, RPS23, RPS25, RPS28, RPS3, RPS3A, RPS4X, RPS4Y1, RPS5, RPS6, RPS8, RPSA, RSBN1L, RSL1D1, RSU1, RTCB, RTN2, RTN3, RTN4R, RUNX3, RYBP, S100A10, S100A6, S100A8, S1PR5, SAMD1, SAMHD1, SAMTOR, SASH1, SBF1, SBK1, SCART1, SCRN1, SDCBP, SDF4, SEL1L, SELENOF, SELL, SEMA6B, SEPHS2, SEPTIN4, SERINC1, SERINC3, SET, SF3B5, SFR1, SH2B1, SH2D1B, SH2D2A, SH3BGRL3, SH3TC2, SHTN1, SIGLEC11, SIKE1, SIRPA, SLC16A1, SLC1A5, SLC25A20, SLC25A37, SLC25A42, SLC25A5, SLC2A4RG, SLC34A3, SLC35E2B, SLC40A1, SLC44A1, SLC4A8, SLC5A11, SLC61A1, SLCO4C1, SLFN5, SLX4, SMAD2, SMAD6, SMIM3, SMPD3, SMU1, SNCA, SNX10, SNX3, SNX6, SORT1, SOX13, SP1, SPIRE2, SPN, SPON2, SPRING1, SPRN, SPTLC2, SRC, SRGN, SRP72, SSR1, SSR2, ST13, STARD7, STK26, STK39, STON2, SULT1B1, SUN2, SVEP1, SYTL1, TAB2, TAF4, TAL1, TAOK1, TAOK2, TBC1D10C, TBCD, TBX21, TCAIM, TCEA1, TEX14, TF, TFAM, TFDP2, TFF1, TFF2, TGFBI, THAP12, THAP9, THEM6, THRB, TIMP1, TLNRD1, TLR4, TLR7, TLR8, TM4SF19, TM9SF2, TMBIM6, TMC6, TMED10, TMED2, TMED7, TMEM123, TMEM132E, TMEM14C, TMEM158, TMEM176A, TMEM176B, TMEM184C, TMEM250, TMEM43, TMEM59, TMSB4X, TMT1A, TMX4, TNFRSF12A, TNS1, TOGARAM2, TOMM20, TOMT, TOR1AIP2, TP53I13, TPI1, TPPP, TPRG1L, TPT1, TRIM69, TRIM72, TSC22D1, TSEN54, TSHZ1, TSN, TSPAN14, TSPAN2, TSPAN32, TSPAN33, TTC16, TTC22, TTC38, TTLL12, TUBA1C, TXK, TXN, TXNDC12, TXNRD1, TYROBP, TYSND1, UBA52, UBB, UBXN2B, UROS, USP9Y, UTP11, UTY, UVSSA, UXT, VAMP7, VBP1, VDAC1, VDAC3, VPS9D1, VSIG4, WBP1L, WDR82, XBP1, XK, XPO7, XRCC5, XRCC6, YIPF1, YPEL1, YTHDF3, YWHAB, YWHAZ, ZAP70, ZDHHC20, ZFPM1, ZFYVE28, ZGPAT, ZMYM1, ZNF106, ZNF22, ZNF276, ZNF316, ZNF580, ZNF696, ZNF707, ZNF831, ZYG11B

Column: mmc8.xlsx-Sheet1-Unnamed_1
Genes (829): ABCC10, ABCG1, ABHD15, ABHD17A, ACAA2, ACBD5, ACOT4, ACRBP, ACTG1, ACTR2, ACVR1, ADAMTS1, ADGRD1, ADIPOR1, AFP, AGAP2, AHRR, AJM1, AKAP17A, AKAP19, AKAP5, AKR1B10, AKR1C2, ALAS2, ALB, ALDH1A1, ALDH3A1, ALDH6A1, ALDH9A1, ALPK1, ANGPTL1, ANTXR1, ANXA1, AOC1, AP1S2, APH1A, APOB, APOBEC3C, APOBEC3G, APOBR, APP, ARFGAP1, ARHGAP18, ARHGAP33, ARHGEF1, ARHGEF10, ARHGEF5, ARHGEF6, ARL2BP, ARL6IP5, ARPC5, ARRDC3, ARVCF, ASB16, ASCL2, ASPSCR1, ATAD3B, ATG4D, ATP5F1A, ATP5F1B, ATP5PB, ATP6AP2, ATP6V1A, ATP6V1E1, ATP6V1F, ATRN, AXIN1, B2M, B3GALT4, B4GALNT4, B4GALT6, BCL2L13, BEND2, BLTP3A, BNIP3L, BPNT1, BRK1, BTF3, BTK, C1QBP, C21orf91, C4orf50, C6orf163, C6orf62, CA2, CABP5, CACNB1, CALM2, CALR, CANX, CAP1, CAPN15, CAPS, CARNS1, CASKIN2, CAT, CBARP, CCDC6, CCDC61, CCDC78, CCDC88B, CCDC88C, CCNI, CCT4, CCT6A, CCT7, CCT8, CD163, CD2BP2, CD302, CD320, CD44, CD53, CD86, CDC42, CDC50A, CDH5, CDK9, CEACAM6, CEND1, CEP78, CERS6, CFP, CHCHD2, CHMP3, CHMP4B, CHP1, CHST12, CHST7, CHTF18, CHTF8, CIDEB, CILP2, CLASRP, CLCN6, CLDN19, CLEC10A, CLEC4A, CLEC4E, CLIC3, CLIC4, CLSTN3, CLTC, CMKLR1, CMTM6, CNBP, CNTNAP3C, COL23A1, COPB2, COPG2, COPZ1, CORO1B, COX7A2, COX7C, CPD, CPNE3, CPNE5, CPSF2, CPT1A, CPVL, CREBL2, CREG1, CROCC, CSDE1, CSH1, CSH2, CTSB, CTSC, CTSH, CTSO, CTSS, CTU1, CXCL5, CYB5B, CYBB, CYBRD1, CYP19A1, CYP1B1, CYRIA, D2HGDH, DAD1, DAPP1, DCAF12, DCAF7, DCTN5, DDX3Y, DEDD2, DEGS2, DENND2C, DEPTOR, DGKZ, DIPK2B, DISP2, DLAT, DLL3, DMWD, DNASE2, DOCK1, DOT1L, DPY19L4, DPYSL2, DRAXIN, DUSP28, DUSP3, DYNLT2B, ECM1, EEF1A1, EEF1B2, EEF2, EFCAB14, EFNA2, EFNA5, EHD3, EHHADH, EIF2AK1, EIF2S3, EIF3D, EIF3E, EIF3H, EIF3K, EIF3L, EIF4A2, EIF4B, EIF4EBP2, EIF4H, ELOB, ELOVL1, EMC3, EME2, ENO1, ENPP4, EOMES, EPB41L3, EPHA2, EPHB2, EPRS1, ERAP1, ESD, ESYT2, ETF1, EVI2A, EXTL3, F13A1, F2RL1, FAAP100, FADS3, FAM193B, FAM20B, FASLG, FBL, FBRSL1, FBXL5, FBXL6, FBXW5, FCGR1A, FCRL6, FGL2, FH, FLOT2, FLT3, FLVCR2, FOXO4, FPR1, FRMD3, FSTL1, GAK, GAS1, GDE1, GDI2, GDPD5, GFI1, GFI1B, GFOD1, GHITM, GJA5, GK5, GKN1, GKN2, GLA, GLB1L2, GLCE, GLIPR2, GLO1, GLT8D1, GLUD1, GM2A, GMPPB, GMPR, GNA13, GNAI2, GNAI3, GNG11, GNLY, GNS, GOLM1, GPAA1, GPR15, GPR65, GPT, GPX1, GRAMD2A, GREB1, GRIFIN, GRIK4, GTF2H5, GTF3C4, H2AZ1, H3-3A, HACD2, HADHA, HAGHL, HBA1, HBA2, HBB, HES2, HEXD, HIVEP3, HLA-DMA, HLA-DRA, HMGN2, HOOK3, HOXB3, HOXC4, HSD17B10, HSD17B11, HSP90AB1, HSP90B1, HSPA8, IBTK, ICMT, IFFO2, IFI30, IFIT2, IGBP1, IGF2BP1, IGFBP7, IKZF2, IL13RA1, IL18R1, INTS1, IPO5, IPO7, IQGAP1, ISY1-RAB43, JADE2, JAGN1, JCHAIN, KCTD11, KDM5D, KIAA1958, KIFC2, KISS1, KLF2, KLHL12, KLHL30, KLHL8, KLRC2, KLRD1, KLRF1, KMT2B, KPNA3, KPNA4, LAMP2, LAPTM4A, LASP1, LCP1, LDHB, LIME1, LIPA, LIPF, LLGL2, LPCAT1, LPCAT2, LRATD1, LRG1, LRPPRC, LRRC8A, LRRC8D, LSM4, LSS, LTAP1, LTB4R2, LTBP4, LY86, LYZ, LZIC, M6PR, MAN1B1, MAP1LC3B, MAP2K6, MAPK1, MAPRE1, MAT2B, MATK, MBD6, MCFD2, MCRIP1, MDK, MED1, MED18, MEIS1, METRN, METTL9, MEX3C, MIB2, MICU1, MIMS2, MLLT6, MMADHC, MMD, MMGT1, MOSPD2, MPEG1, MPZL3, MRC1, MRPL50, MRPS16, MRPS35, MSN, MUS81, MXRA7, MYBL1, MYCN, MYL12A, MYL12B, MYO1C, MYOM2, NCOA4, NDUFA12, NDUFS4, NID1, NLGN4Y, NLRC3, NMT1, NMUR1, NOL3, NPC2, NPEPL1, NPIPB11, NPM1, NPTXR, NRAS, NRG1, NRIP1, NTN3, NTN4, NUCKS1, NXF3, NXT2, OAT, ORMDL2, OSBPL5, OSBPL7, OST4, OTULINL, OXSR1, P3H4, PAIP2, PAK2, PAK6, PALLD, PAPOLG, PATL2, PAXX, PCLO, PCYOX1, PCYT2, PDCD7, PDIA3, PDIA4, PDIA6, PDK4, PDLIM7, PECAM1, PF4, PF4V1, PGA3, PGA4, PGA5, PGAM1, PGC, PGK1, PHLDB1, PHOSPHO1, PID1, PIDD1, PIGK, PIGQ, PIN4, PITPNC1, PIWIL4, PJA2, PKD1, PKHD1L1, PLAAT4, PLBD1, PLCH1, PLCH2, PLEKHB2, PLEKHF1, PLEKHG3, PLIN2, PLXNA3, PNKP, PNRC2, POFUT3, POLE3, PPDPF, PPP1CC, PPP1R12C, PPP1R37, PPP2R3B, PPT1, PRCP, PRDX1, PRDX3, PRDX6, PRELID1, PRF1, PRG2, PRKAR1A, PRKD3, PRKRIP1, PRNP, PRR11, PRR12, PRR5, PRR5L, PSAP, PSG1, PSG3, PSG4, PSG5, PSG6, PSMA7, PSMB3, PSMB4, PSMG2, PTBP3, PTCRA, PTDSS1, PTEN, PTGDR, PTGFRN, PTOV1, PTP4A2, PUM2, PWWP2A, PYGL, RAB11FIP3, RAB22A, RAB31, RAB3D, RAB8B, RALBP1, RALGDS, RAMP3, RAP1A, RASAL3, RASSF1, RBX1, REC8, RECK, RGS10, RGS3, RHOA, RHOBTB1, RHOBTB3, RHOT2, RIMOC1, RINL, RNASE2, RPA1, RPL10, RPL13A, RPL15, RPL17, RPL18, RPL19, RPL21, RPL23, RPL23A, RPL24, RPL26, RPL3, RPL30, RPL32, RPL35A, RPL39, RPL4, RPL41, RPL5, RPL7, RPL8, RPL9, RPLP0, RPLP1, RPN1, RPN2, RPS10, RPS12, RPS13, RPS14, RPS17, RPS18, RPS2, RPS21, RPS23, RPS25, RPS28, RPS3, RPS3A, RPS4X, RPS4Y1, RPS5, RPS6, RPS8, RPSA, RSBN1L, RSL1D1, RSU1, RTCB, RTN2, RTN3, RTN4R, RUNX3, RYBP, S100A10, S100A6, S100A8, S1PR5, SAMD1, SAMHD1, SAMTOR, SASH1, SBF1, SBK1, SCART1, SCRN1, SDCBP, SDF4, SEL1L, SELENOF, SELL, SEMA6B, SEPHS2, SEPTIN4, SERINC1, SERINC3, SET, SF3B5, SFR1, SH2B1, SH2D1B, SH2D2A, SH3BGRL3, SH3TC2, SHTN1, SIGLEC11, SIKE1, SIRPA, SLC16A1, SLC1A5, SLC25A20, SLC25A37, SLC25A42, SLC25A5, SLC2A4RG, SLC34A3, SLC35E2B, SLC40A1, SLC44A1, SLC4A8, SLC5A11, SLC61A1, SLCO4C1, SLFN5, SLX4, SMAD2, SMAD6, SMIM3, SMPD3, SMU1, SNCA, SNX10, SNX3, SNX6, SORT1, SOX13, SP1, SPIRE2, SPN, SPON2, SPRING1, SPRN, SPTLC2, SRC, SRGN, SRP72, SSR1, SSR2, ST13, STARD7, STK26, STK39, STON2, SULT1B1, SUN2, SVEP1, SYTL1, TAB2, TAF4, TAL1, TAOK1, TAOK2, TBC1D10C, TBCD, TBX21, TCAIM, TCEA1, TEX14, TF, TFAM, TFDP2, TFF1, TFF2, TGFBI, THAP12, THAP9, THEM6, THRB, TIMP1, TLNRD1, TLR4, TLR7, TLR8, TM4SF19, TM9SF2, TMBIM6, TMC6, TMED10, TMED2, TMED7, TMEM123, TMEM132E, TMEM14C, TMEM158, TMEM176A, TMEM176B, TMEM184C, TMEM250, TMEM43, TMEM59, TMSB4X, TMT1A, TMX4, TNFRSF12A, TNS1, TOGARAM2, TOMM20, TOR1AIP2, TP53I13, TPI1, TPPP, TPRG1L, TPT1, TRIM69, TRIM72, TSC22D1, TSEN54, TSHZ1, TSN, TSPAN14, TSPAN2, TSPAN32, TSPAN33, TTC16, TTC22, TTC38, TTLL12, TUBA1C, TXK, TXN, TXNDC12, TXNRD1, TYROBP, TYSND1, UBA52, UBB, UBXN2B, UROS, USP9Y, UTP11, UTY, UVSSA, UXT, VAMP7, VBP1, VDAC1, VDAC3, VPS9D1, VSIG4, WBP1L, WDR82, XBP1, XK, XPO7, XRCC5, XRCC6, YIPF1, YPEL1, YTHDF3, YWHAB, YWHAZ, ZAP70, ZDHHC20, ZFPM1, ZFYVE28, ZGPAT, ZMYM1, ZNF106, ZNF22, ZNF276, ZNF316, ZNF580, ZNF696, ZNF707, ZNF831, ZYG11B
